Paper: PMC12151665
Gene lists read by software from the paper's tables and supplementary files (Rummagene). Names were converted to human gene symbols, whatever the organism studied; row order is not kept.

Column: mmc1.xlsx-Sheet1-Unnamed_1
Genes (242): LIG1, NDRG1, BTD, H2AC4, SPAG5, MYBL2, SPC25, SACK1D, KIF22, CA9, DLGAP5, MAD2L1, SLC19A1, TMEM45A, GINS4, H2AC11, SLC25A10, EFCAB11, KIF18B, H3C1, ADISSP, FAABTP, H2AX, CKS1B, EGLN3, KIF18A, CKS2, EEPD1, C19orf33, ZNHIT3, NDC1, SNRNP25, CNBD2, RAB5IF, ABCB8, H3C10, KDM4D, CDC25C, CENPH, MMP3, SKA1, CLEC2B, TMA7, XRCC2, NDUFAF5, MIS18A, H4C5, SEC61B, TMT1A, ZWILCH, CCNF, CENPM, HFE, PDK1, H3C7, PLAC8, ATP5F1D, COMMD4, ORC1, PPIH, KPNA2, SNRPD2, RBIS, SMIM10, KIFC1, H2BC26, GCNT1, SHCBP1, RFC3, CEP55, EXO1, FBLN5, FANCG, HDHD5, KIF4A, CPA4, ALPP, NEK2, H2BC11, RACGAP1, CDCA3, SLC2A1, CPM, BCL2L12, H2BC14, RPS6KA5, KIF2C, H2BC9, KNSTRN, COPS9, CLN6, TTK, ENO2, UBE2C, TIMM8B, ARL6IP1, ABCA1, SMC2, RPL27, H1-3, NDC80, H4C11, AK4, HPSE, SLC16A2, H2AZ1, ABHD10, RAD51AP1, CCDC34, RRM2, MND1, CDCA8, DEPDC1B, RUMY3, H4C13, ZNF486, PSRC1, RNASEH2A, SFR1, NCAPG, DYNC2I2, CDC20, NDUFAB1, ARHGEF39, H3C15, CDKN2C, OSR2, NAA38, MRPL13, C9orf40, PSG5, H2AC21, CDCA5, CDK1, GTF3C6, TMEM97, BICD2, MYC, CIART, HMGN2, CYB5D1, HMOX1, H2AC15, TROAP, DHRS2, C4orf46, GGH, SLC12A8, DHODH, DEPDC1, PGK1, FANCM, ANGPT1, PCOLCE2, HK2, INIP, PRPS1, TUBB8, H1-2, H2AC8, STIL, ALG10, RUMY1, CDCA2, CCNA2, SLC2A3, NAGS, KIF15, SDC2, IGFBP3, INAFM1, MKX, KIF11, TPRKB, CCL26, ASPM, THBS1, TLCD3A, NUF2, CRLF2, DDIAS, HMMR, ASXL1, H3C8, UHRF1, H1-6, DDIT4, CENPW, MNS1, CPSF4, PSG9, HMBS, NRXN3, TMEM126A, AOX1, AURKA, H3C2, TMEM37, H4C1, CDC45, H2AC13, BUB1, NUSAP1, CENPN, ST6GAL1, CDKN3, CIP2A, CCNB1, LYRM1, H2BC3, PBK, PRDX4, H4C2, COXFA4, C15orf62, TMEM14B, TMEM218, TACC3, ZNF429, BIRC5, NCAPG2, MED20, MRPL23, REEP4, H4C3, E2F8, TRAPPC5, PTTG1, DBF4, H2BC13, ZBTB9, H1-5, PABPC4, PLCXD1, AXL, CARHSP1, DIO2, ADM, KIF20A, CHAF1B, CCNB2, FAU

Column: mmc2.xlsx-Sheet1-Unnamed_1
Genes (147): ANKRD36B, ARSD, TANC2, TNC, ARFGEF2, MMP13, RASGRP3, C1QTNF3, FOS, RAB3IP, CREB5, CNTNAP3, GABBR1, TMOD1, ITGA2, NPIPB9, SCG2, SOD2, DUSP1, PRR14L, SP140L, CLEC2D, DYNC1H1, VNN2, NFKBIA, TAS2R19, GAB3, KLK2, PINLYP, JAK2, ARRDC4, TAS2R14, BIRC6, PDGFRL, DRD2, MNT, PJVK, NAV3, GPR52, PLXNC1, KCTD13, PROX2, EPB41L2, VCAM1, SLC25A27, CYTH4, GLIS3, PDGFB, TAS2R10, IFI44L, FNBP4, RIN2, SGIP1, BRWD3, SLC1A7, TRAF1, IL18BP, ARHGAP32, ARHGAP42, FBXO32, TXNIP, LRRC37A, THSD4, C3, DLG4, NPIPB8, PLA2G4C, ABCA5, SLC25A37, NKD1, ZNF630, SLC14A1, WWC1, ARHGAP20, NPIPB3, ANKRD36, DOCK10, PSTPIP2, PYGO1, HBEGF, MSANTD2, OR4F15, TLL2, GOLGA8N, FAT1, CCDC144A, ZC3H12C, GHRH, STEAP2, RIGI, BCAS3, LPP, TTC28, EEIG1, ADCY4, BIRC3, MBD5, ADAMTS14, PRRC2C, FANCL, OSBP2, TTLL7, CYLD, TIFA, TNFRSF9, TAS2R31, PADI3, SEMA7A, GPR135, C3orf62, NPIPB6, NF1, NPIPB4, KRTAP1-5, AHI1, CPLANE1, CD70, HECTD2, CXCL8, SIPA1L3, FOSL1, ADAMTS16, IRAK2, SHTN1, DNAJB5, WIPI1, TAS2R20, LTBP2, TTLL3, ZXDC, LTBP4, TNFAIP3, IL1B, NAIP, TTBK2, LYST, ST3GAL4, PTGS2, SNX10, LRP4, SOX7, SACS, NPIPB15, TBC1D12, ZNF638, FBN1, NPIPB11
